Paper: PMC9986606
Gene lists read by software from the paper's tables and supplementary files (Rummagene). Names were converted to human gene symbols, whatever the organism studied; row order is not kept.

Column: Table_1.xlsx-DE_Fig2B-Upregulated
Caption: clear set of genes that are differentially decreased in expression ( Figure 2B ; **Supplementary Table 1**)  List of differentially expressed genes for Figures 2B , 3A , 4A , and 5A   Click here for additional data file
Genes (293): A4GALT, ABCA1, ACER2, ACOD1, ACOT2, ADAM9, ADAMTS9, ADGRG6, ADM, ANGPT2, ANKRD36, AOAH, APOLD1, ARAP2, ARID5A, ARL4D, ATF5, AVPR1A, B2M, BATF, BIRC3, BMP2, BMPER, BNIP3, BST1, BST2, BTG1, BTLA, C1QTNF1, C3, CASP4, CBX7, CCBE1, CCDC28A, CCDC68, CCL11, CCL2, CCL3, CCL4, CCL7, CCNG2, CCR1, CD14, CD244, CD274, CD300E, CD300LF, CD34, CD36, CD38, CD69, CDKN1A, CDKN1B, CEBPB, CEBPD, CFB, CIRSR, CLDN1, CLEC4E, CLEC5A, CMPK2, COL4A1, CP, CREBRF, CSF2RB, CSF3, CSRNP1, CSTB, CXCL13, CXCL16, CXCL2, CYB5R1, CYP1B1, CYP7B1, CYTIP, DDAH1, DDIT3, DDIT4, DDX60, DGAT2, DHX40, DHX58, DMKN, DRAM1, DTX3L, DUSP16, DUSP2, DZIP1, ECSCR, ELOVL4, ENPP2, ERLEC1, ERRFI1, ETFBKMT, FABP4, FAS, FGR, FHL5, FKBP5, FOSL2, FPR1, FPR2, FRAT2, GAS7, GBP2, GBP3, GBP5, GEM, GFPT2, GHITM, GNAI1, GNAT2, GPR171, GPR35, GPRC5B, GPX3, GSAP, GZMB, H6PD, HCK, HECA, HEG1, HERC6, HIF1A, HILPDA, HMGCS2, HP, HSCB, HSH2D, HTATIP2, ICAM1, IER3, IFI27, IFI35, IFI44, IFIH1, IFIT1, IFITM2, IFITM3, IGSF6, IKBKE, IL10, IL1A, IL1R1, IL1R2, IL1RN, IL7R, INHBA, IRAK3, IRF9, JAZF1, KCNJ8, KLF5, KLF6, KLF7, KLF9, KLHL24, LCN2, LGI2, LIPG, LPAR1, LY96, MAFF, MAP3K6, MAP3K8, MARCKSL1, MARCO, MC2R, MCEMP1, MCOLN2, METTL27, MILR1, MME, MMP12, MMP13, MMP3, MS4A4A, MSC, MSR1, MYO1B, N4BP2L1, NEK6, NFIL3, NFKB2, NFKBIA, NLRC5, NMI, NOD1, NR1H3, ORM1, OSMR, P2RX4, PARP12, PARP9, PAWR, PDE4B, PDGFRA, PDK4, PER1, PFKFB3, PID1, PIK3IP1, PIK3R5, PLA1A, PLA2G7, PLAC8, PLEK, PLSCR1, PMAIP1, PNRC1, POU2F2, PPM1N, PRG4, PROCR, PTPRM, PTX3, RAB20, RAPGEF2, RAPGEF5, RASGEF1B, RAVER2, RBP1, REC8, RELB, RGS1, RGS4, RND1, RNF114, RSAD2, RTN4RL2, S1PR1, SAMD9L, SAMSN1, SATB1, SDC4, SELL, SELP, SEMA3G, SERPINB2, SERPING1, SHB, SHISA2, SHISA3, SHTN1, SLAMF9, SLC11A1, SLC15A3, SLC39A14, SLC66A3, SLFN5, SNX10, SNX20, SOAT2, SOCS3, SOD2, SP100, SPIC, SPON1, SSH3, STARD5, STAT1, STAT2, STAT3, STAT4, STEAP4, TCF7, TGM1, THBS1, TIGAR, TLR1, TLR2, TMEM176A, TMEM176B, TMEM67, TNF, TNFAIP3, TNFSF14, TNIP3, TOR3A, TRAF1, TREM1, TSKU, UBALD2, UBE2B, ULK1, UPP1, XDH, XPA, YPEL3, YPEL5, ZBP1, ZBTB16, ZFP36

Column: Table_1.xlsx-DE_Fig2B-Downregulated
Genes (150): ABI3BP, ACMSD, ACTA2, ACTG2, ADAMTS8, ADSS1, AFAP1, ALCAM, AOC3, CADM1, CAMK2N1, CAMP, CCDC80, CCL24, CCR2, CCR3, CD163, CDH11, CLEC12A, CLGN, CLIC5, CMBL, COBL, COCH, COL14A1, COL15A1, COL6A3, COL8A2, CRABP1, CSDC2, CTXN1, CX3CR1, DACT3, DHCR24, DMPK, E2F1, EDN3, ELANE, ENDOD1, ENTPD1, EPHA3, ERAL1, ETHE1, FBLN5, FDPS, FGF18, FRAS1, FREM1, GDF3, GDF6, GFI1, GLIS2, GPC1, GPR155, GSTM1, GUCY1A1, GZMA, HACD4, HFE, HK3, HMCN1, HSPH1, ID4, IGF1, IGFBP2, ITGA11, ITGA8, ITGAD, JPH2, JUP, KAZALD1, KCNK5, KHDRBS3, LBH, LDLR, LMOD1, LRRC56, LTF, MAP2K6, MAP3K7CL, MDK, MFAP4, MFAP5, MRC1, MTFP1, MTSS2, MXRA7, MYH10, MYH8, MYL9, MYO1F, MYOM1, NES, NNAT, NPNT, NREP, NTM, NUAK1, NYNRIN, OLFML3, PAQR9, PCDH18, PCSK6, PDIA2, PDLIM3, PLAGL1, PLCB2, PLEKHA6, PODXL, PPFIBP2, PPP2R1B, PRSS35, PRSS57, PRTN3, PXYLP1, RAMP1, RNF144B, ROBO2, ROGDI, SEC14L2, SFRP4, SH3BGR, SLC35G1, SLC39A11, SLC40A1, SMIM1, SMTN, SPATS2L, SQLE, SRXN1, SSX2IP, STBD1, SUOX, SYNE2, SYNPO2, TECR, TEF, TGFB3, TGFBI, THBD, TIFAB, TLCD2, TMEM37, TMEM86A, TNXB, TPM2, TRIL, TSPAN2, UNG, VCAM1

Column: Table_1.xlsx-DE_Fig4A-Upregulated
Genes (239): ABCC3, ABHD17A, ABHD8, ACSF3, ACTA2, ACTG2, ADA, ADAMTS8, ADSS1, ALCAM, ALDH2, ALDH4A1, ALOX5, AMDHD2, ARHGAP39, ARHGEF40, ARL11, B4GALT6, BAG2, CADM1, CAMK2N1, CAPN1, CARD9, CCDC80, CCND3, CCR3, CD163, CD248, CDC20, CDH11, CEACAM1, CHAF1B, CKB, CLIC5, CLIP2, CMBL, CMTM7, COL8A2, CPLX2, CPXM1, CRIP2, CTNNBIP1, CXCR2, CYP2S1, DACT3, DAP, DENND2A, DHCR24, DMPK, DRC10, E2F1, EDN3, EFCAB7, ELANE, ELMOD3, ENGASE, ERAL1, ETHE1, FAHD2A, FAM234A, FAM89B, FBLN5, FBXL15, FBXO10, FDPS, FES, FGFRL1, FRAS1, FREM1, FTO, GALT, GDF6, GFRA2, GIPC1, GLIS2, GLTP, GNE, GOT2, GPC1, GTF3A, HACD4, HDAC11, HEXA, HFE, HK3, HTRA3, ID4, IGF1, IGFBP2, IGFBP4, IGLL1, IMPA2, ISLR, ITGA8, ITGAD, JPH2, JUP, KATNAL1, KAZALD1, KCNJ10, KHDRBS3, KLHDC8B, LBH, LDLR, LIG1, LIMS2, LIN28A, LMOD1, LPCAT1, LRRC20, LRRC56, LTB4R, MAN2B1, MAP2K6, MAPRE2, MAVS, MCM2, MCM3, MCM5, MDK, MEGF9, MEST, METTL17, MFAP4, MORN2, MRC1, MRPL28, MRPS34, MTFP1, MTSS2, MVB12B, MVK, MYH10, MYO18A, MYO1F, NAPRT, NEO1, NFAM1, NKD1, NNAT, NNT, NOL4L, NPNT, NR1D1, NREP, NUAK1, NUP188, NYNRIN, OGFOD3, OLFML3, PACS2, PADI4, PALM, PAQR4, PAQR9, PCDH18, PCSK6, PDIA2, PDLIM3, PFKM, PHLDB1, PIK3R2, PLAU, PLCB2, PLEKHA6, PLEKHG5, PLPPR3, PLSCR3, POLD1, PPFIBP2, PPP1CA, PPP1R16A, PRSS50, PRSS57, PRTN3, PTMS, PTPA, PTPRS, PXYLP1, RAMP1, RASGRP2, RASSF7, RBM15B, REEP4, RFLNB, RNF144B, ROBO2, ROM1, SEC14L2, SH3BGR, SHF, SHKBP1, SLC25A13, SLC26A1, SLC39A11, SLC40A1, SLC68A1, SMIM1, SMTN, SORT1, SOX12, SOX4, SPEF1, SPON2, SREBF2, ST6GALNAC6, STARD10, SUOX, SYNE2, SYNPO2, TAF6L, TDP1, TECR, TGFB1I1, TGFB3, TGFBI, THBD, TIFAB, TLE5, TMEM106C, TMEM37, TMEM39B, TMEM86A, TNFRSF13B, TPM2, TRAF4, TRIL, TSPAN2, TTLL1, UNG, UQCRC1, USP10, USP21, WBP1, WDFY1, WRAP73, ZC3HAV1L, ZNRD2, ZSWIM1

Column: Table_1.xlsx-DE_Fig4A-Downregulated
Genes (276): ABCA1, ACER2, ACKR3, ACOD1, ADAM9, ADAMTS9, ADGRE1, ADGRG6, ADM, ANGPT2, ANGPTL4, AOAH, ARAP2, ARL4D, ATG4A, AVPR1A, B2M, B3GNT5, BATF, BATF3, BIRC3, BMPER, BNIP3, BST2, BTG1, BTLA, C1QTNF1, C3, CASP12, CASP4, CCBE1, CCDC68, CCL11, CCL3, CCL7, CD14, CD200, CD244, CD274, CD300E, CD34, CD36, CD38, CD3G, CD40, CD53, CD69, CD80, CD83, CDKN1A, CEBPD, CFB, CLDN1, CLEC2D, CLEC4D, CLEC4E, CLK1, CMPK2, COL4A1, CP, CREBRF, CREM, CSF3, CSTB, CXCL13, CXCL16, CXCL2, CXCL9, CYP1B1, CYP7B1, CYTIP, DDAH1, DDIT3, DDIT4, DDX60, DHX58, DNASE1L3, DRAM1, DTX3L, DUSP16, DUSP2, ECSCR, ELOVL4, ENC1, EPS8, ERRFI1, ETFBKMT, F3, FABP4, FAS, FHL5, FKBP5, FOSL2, FPR1, GAS7, GBP3, GBP5, GEM, GFPT2, GHITM, GIMAP4, GIMAP5, GIMAP6, GIMAP8, GJA1, GNAI1, GPR171, GPR18, GPR35, GPRC5B, GPX3, GRAMD2B, GSAP, HDAC9, HEG1, HERC6, HIF1A, HILPDA, HMGCS2, HOPX, HS3ST1, HSH2D, HYLS1, ICAM1, IFI27, IFI44, IFIH1, IFIT1, IFITM3, IGSF6, IKBKE, IL10, IL1A, IL1R1, IL1R2, IL1RN, IL7R, IRAK3, IRF9, ITGAL, KCNE3, KCNJ2, KCNJ8, KLF6, KLF9, LCN2, LEPR, LGI2, LIPG, LPAR1, LPCAT2, LPXN, MAFF, MAP3K8, MARCO, MBNL2, MC2R, MCOLN2, MILR1, MITD1, MME, MMP12, MMP13, MMP3, MS4A4A, MSC, MSR1, MYO1B, NAMPT, NEK6, NFIL3, NFKBIA, NMI, NOSTRIN, NR1H3, NR1I3, ORM1, OSMR, PARP12, PARP9, PAWR, PDE4B, PDGFRA, PDK4, PER1, PFKFB3, PI15, PIK3IP1, PIK3R5, PLA1A, PLA2G7, PLEK, PMAIP1, PPM1N, PPP3CC, PRG4, PROCR, PRXL2A, PTTG1, PTX3, PVR, RAB15, RAB19, RAB20, RAPGEF2, RAPGEF5, RASGEF1B, RASGRP1, RAVER2, RBP1, RGS1, RGS4, RIGI, RND1, RSAD2, S1PR1, SAMD9L, SAMSN1, SATB1, SDC4, SELL, SELP, SEMA3A, SERINC1, SERPINB2, SERPING1, SHISA2, SHISA3, SHTN1, SLAMF9, SLC15A3, SLC30A4, SLC39A14, SLC66A3, SLFN5, SNTB2, SNX10, SOAT2, SOCS3, SOD2, SP100, SPIC, SPON1, STAT2, STAT4, STEAP4, STK17B, TCF7, TENT5A, TGFBR3, TGM1, TIPARP, TLR1, TLR2, TLR3, TM4SF1, TMEM176A, TMEM176B, TMEM67, TNF, TNFAIP3, TNFAIP6, TNIP3, TOR3A, TRAF1, TRIM21, TRIM23, TSKU, TSPAN12, UBE2B, XPA, YPEL5, ZBP1, ZBTB16, ZFP36, ZUP1

Column: Table_1.xlsx-DE_Fig5A-Upregulated
Genes (33): ACOD1, ADAM9, ALAS1, BST1, CCR1, CCR5, CLEC4E, CXCL2, DACH1, DMXL2, EID2, ENKUR, FBXL5, FPR2, GPR84, HP, IL1R2, IL1RN, IRAK3, LCN2, LIPG, MATN3, MGAM, MS4A3, N4BP1, ORM1, PLSCR1, PTX3, S100A9, SPP1, THBS1, TNFAIP6, TNIP3

Column: Table_1.xlsx-DE_Fig5A-Downregulated
Genes (28): ADGRE1, C1GALT1C1, CA2, CADM1, CCR2, CCR3, CFH, CLEC9A, CTSE, EPB41L3, FN1, HEMGN, HPGD, KLF4, MEX3B, MOB3B, MRC1, NRP1, NXPE4, RNASE6, RNF144B, SLC40A1, TMEM60, TNFRSF13C, TPPP, TSLP, VCAM1, ZC3HAV1L
